Gene lists read by software from the paper's tables and supplementary files (Rummagene). Names were converted to human gene symbols, whatever the organism studied; row order is not kept.

Genes (6): MT-ATP6, MT-CYB, MT-ND1, MT-ND2, MT-ND3, MT-ND5
Column: 12672_2024_Article_1445.nxml-Table_4-MtDNA_region

Genes (7): MT-ATP6, MT-CO1, MT-CO2, MT-CO3, MT-ND1, MT-ND2, MT-ND3
Column: 12672_2024_1445_MOESM3_ESM.pdf-0-Unnamed_0

Paper: PMC11490477
